Paper: PMC12678487 (part 2 of 2)
Source: Rummagene, which extracts columns of genes from supplementary tables. Genes are given as human symbols even where the study used another organism, and not in the table's order.

Column: 41598_2025_27296_MOESM1_ESM.xlsx-Supplmentary_Table_3-Unnamed_7
Genes (237): ABHD14B, ABI3, ACAA2, ACTB, ACTR3, AKAP17A, AP2M1, ARF5, ARL4C, ATP1B3, ATP6V1G1, AURKAIP1, BAD, BANF1, BAX, BTF3, BTG2, BTG3, BUD31, C12orf75, C1orf174, CACYBP, CAPZB, CARD16, CASP1, CCT6A, CD63, CD79A, CD81, CDK11A, CDK2AP2, CDKN2A, CELF2, CHCHD2, CHLSN, CMSS1, COPS6, COX16, COX7C, CSNK1G2, CSNK2B, CSRNP1, CST3, CWC15, CYFIP2, DCAF13, DDB2, DDIT4, DGUOK, DNAJA2, DNAJB11, DNAJB4, DNAJB6, DNAJC8, DPM1, DPY30, DRAM2, DRAP1, DUSP1, DUSP10, EED, EEF1A1, EEF2, EIF3F, EIF4EBP1, ENO1, FAAH2, FAM120A, FKBP11, FOS, GABPB1, GADD45B, GBP5, GET4, GNB1, GNG10, GSTO1, GTF2B, HCST, HDGF, HINT2, HMGB2, HMGN2, HSD17B11, HSPE1, IFITM1, IFITM2, IFRD1, IL32, ISCU, ISG20, ITGAE, KIF20B, KLF2, KMT2E, KPNA2, LAP3, LASP1, LDHB, LMNB1, LPXN, LRRC47, MAGOH, MDFIC, MED10, MKNK2, MOB1A, MOSPD3, MRPL36, MRPL47, MRPS11, MRPS6, MXD1, MYLIP, NAA50, NACA, NCOA4, NDUFA2, NDUFA5, NMI, NR4A1, NRDC, NUDC, NUDT1, ODF2L, OSGEP, PARK7, PCM1, PCMT1, PDCD1, PDCD10, PDCD6, PDE3B, PDHB, PFDN6, PFKFB3, PHPT1, PILRB, PIP4K2A, POLR2J3, POLR2K, PPDPF, PPIA, PPIB, PPIG, PPIH, PPP4C, PRDM1, PRDX1, PRPF38A, PRPF40A, PRR5L, PSMA5, PSMB1, PSMB2, PSMB3, PSMC2, PSMC4, PSMC5, PSME2, PTPN6, RANBP1, RASSF5, REEP5, RER1, REXO2, RHEB, RHOB, RHOG, RNF149, RNF7, RPA3, RPL10, RPL10A, RPL15, RPL22L1, RPL7A, RPS14, RPS15A, RPS23, RPS26, RPS27L, RPS3A, RPS6, RSF1, RTN3, RUNX3, SARAF, SATB1, SEC11C, SEC61G, SERPINA1, SH3BP1, SLC25A5, SLC5A3, SMC4, SMIM12, SNRNP40, SNRPB, SNRPC, SNX3, SP100, SPAG7, SPTAN1, SSB, SSBP1, STARD3NL, STAT3, STK24, STMN1, SUB1, SUMO1, SUMO3, SUSD3, TAP1, TAX1BP1, TESC, THAP7, THYN1, TMBIM4, TMEM256, TMEM50A, TPT1, TXNDC15, TXNIP, UBE2L3, UBE2R2, UQCRHL, VAPA, VDAC3, WASF2, WNK1, YBX1, YWHAG, ZBTB35, ZFAND2A, ZFP36

Column: 41598_2025_27296_MOESM1_ESM.xlsx-Supplmentary_Table_3-Unnamed_8
Genes (243): ABCF1, ABLIM1, AGTRAP, AIM2, AKAP9, APMAP, APOBEC3C, ARL4C, ARLN, ATG2A, ATP1B3, ATP6V0C, ATXN1, BACC1, BAD, BANF1, BAX, BNIP3L, BOD1L1, C18orf32, C1orf35, C1orf56, C5orf24, CACYBP, CAMK4, CAPG, CCDC69, CD44, CD5, CD8A, CD9, CD99, CDK11A, CDKN2A, CDV3, CELF2, CHD3, CHIC2, CMSS1, CMTM7, CNIH1, COX7B, COXFA4L3, CTSW, CYFIP2, CYSTM1, DAD1, DCAF13, DDB2, DDIT3, DDIT4, DIABLO, DNAJB4, DPM3, DTD1, DUSP1, DUSP4, DYNLRB1, EEF1A1, EEF2, EGR1, EIF4A1, EIF4EBP1, EIF6, FAAP20, FAM107B, FBXO44, FOS, FXYD5, GADD45B, GET4, GLRX, GNAS, GNG10, GSTP1, GTF3A, HDGF, HGSNAT, HMGN3, HSP90AB1, HSPA1A, HSPA1B, HSPH1, HTATIP2, ICAM3, IDH3G, IDI1, IFI27L2, IFRD1, IL2RG, IL32, IL7R, IRF9, ITGAE, ITGAL, ITPA, KLRD1, KRR1, KRTCAP2, LAGE3, LAMTOR4, LASP1, LDHB, LGALS1, LUC7L3, MACF1, MEAF6, MKNK2, MPHOSPH10, MRPL52, MRPL55, MRPL57, MRPS6, MSN, MXD1, MYDGF, MYLIP, NAA10, NAPRT, NBPF10, NCK2, NDUFAB1, NDUFB9, NHLRC3, NIPBL, NKG7, NOSIP, NPC2, NTMT1, NUDT1, NUDT14, NUP58, OAZ1, OST4, PABPC1, PACS1, PAGR1, PDE4A, PFDN2, PHPT1, PIK3R1, PILRB, PKM, PMEPA1, POLR2G, POLR2J, POLR2J3, POLR2K, PPDPF, PPIH, PPP4C, PQBP1, PRDM1, PRELID3B, PSMA2, PSMB3, PSMC2, PSMC3, PSMD4, PSME2, PSMF1, PTBP3, PUF60, PYCR2, RACK1, RBBP8, RBCK1, RBM34, RBM39, RBM4, REXO2, RGS10, RGS19, RNF19A, RNF7, ROMO1, RPA3, RPL12, RPL18, RPL22L1, RPL3, RPL35, RPL36A, RPL36AL, RPL8, RPS15, RPS19, RPS20, RPS23, RPS26, RPS27L, RPS3A, RPS6KB2, RPSA2, SARNP, SAT1, SCML4, SERPINB1, SERPINB6, SERTAD1, SF3B4, SF3B5, SH2D2A, SIRAL2, SKAP1, SLC1A4, SLC38A1, SNRPB, SRI, SUSD3, SUSD6, TBPL1, TERF1, TM9SF1, TMEM134, TMEM14B, TMSB4X, TNFSF10, TNFSF9, TRAF3IP3, TRAPPC2L, TRAPPC4, TRMT112, TSTD1, TUG1, TXNL1, U2AF1L4, UBE2W, UPF3B, USE1, VAMP7, VAMP8, VBP1, WAC, WDR54, YWHAB, ZBTB1, ZBTB38, ZDHHC24, ZFAND2A, ZNF706, ZNG1E, ZPR1

Column: 41598_2025_27296_MOESM1_ESM.xlsx-Supplmentary_Table_3-Unnamed_9
Genes (258): ACTB, ACTG1, ADD1, AHSA1, AKT1, AMD1, ANXA2R, APLP2, APMAP, APOL6, ARF5, ARHGAP18, ARMCX3, ARMCX6, ARPC1B, ARPC3, ARPC5L, ASMTL, ATP6V0D1, ATP6V0E2, AUTS2, BIRC3, BLOC1S2, BNIP3L, BTG2, BZW1, C14orf119, C15orf61, C3orf38, C5orf15, C6orf89, CAPZB, CASP1, CCDC124, CCL3, CCND3, CCR5, CCT6A, CD164, CD2BP2, CD44, CD74, CD8A, CD9, CDC123, CDC42, CDKN1B, CHCHD2, CHLSN, CHST12, CISH, CNIH1, CORO1A, COX16, COX5A, COX5B, COX6C, COXFA4, COXFA4L3, CSNK1G2, CSRP1, CUTA, CXCL16, CYFIP2, DBNL, DCTN6, DDAH2, DDIT3, DDX24, DGCR6L, DNAJC21, DNAJC3, DNPH1, DPM1, DPM3, DUSP4, DYRK1A, EDF1, EEF1A1, ENO1, ENTPD1, FAM107B, FAM120A, FAM177A1, FCGRT, FKBP1C, FTH1, FXYD5, FYN, GABARAP, GGA2, GNAS, GNB1, GNG5, GPSM3, GSDMD, GSPT1, GSR, HAPSTR1, HDGF, HMGN1, HMOX2, HNRNPA1, HOPX, HSD17B11, HSPH1, IAH1, IFI27L2, IFI6, IKBKG, IQGAP2, ISCA1, ITGB2, JOSD2, KCNA3, KIAA0319L, KLRK1, KRAS, LAP3, LGALS3, LIMD2, LSM10, LSM8, LSP1, LUC7L3, LY6E, MAF, MAPKAPK2, MATK, MBD2, MEAF6, MED10, MRPL36, MRPL42, MRPS34, MRPS6, MX1, NCDN, NCF4, NDUFA12, NDUFA3, NDUFA6, NDUFA7, NDUFA9, NDUFAB1, NDUFB1, NDUFB8, NINJ2, NKG7, NME1, NOP16, NOP58, NPC2, NPIPB5, NPM1, NUDT5, OAS2, PABPC1, PDCD1, PDXDC1, PFDN2, PGAM1, PGK1, PHF5A, PILRB, PNKD, POLR2G, POLR3GL, POMP, PPP4R3A, PQBP1, PRR5L, PRRC2C, PSMA3, PSMC1, PVRIG, RAB24, RACK1, RALA, RASSF5, RER1, RGS19, RHEB, RNF7, RPA3, RPL12, RPL13, RPL14, RPL22L1, RPL37, RPL6, RPLP0, RPS19, RPS2, RPS20, RWDD1, SARAF, SATB1, SCP2, SEC61G, SF3A1, SF3B6, SIRPG, SIVA1, SLA2, SLAMF6, SLC25A3, SLC39A7, SLC3A2, SLIRP, SMIM19, SNRPD1, SNX3, SNX6, SRI, SSNA1, ST13, STARD3NL, SUMO3, SUSD6, SYF2, SYTL3, TAX1BP1, TBPL1, TDG, TGFB1, THYN1, TMED2, TMED9, TMEM107, TMEM120B, TMEM147, TMEM243, TMEM59, TMSB4X, TMX1, TRAPPC6A, TSHZ2, TSPAN5, TXN, TXNDC15, TXNIP, UBE2R2, UQCRC2, VAMP7, VAPA, VDAC2, VDAC3, VKORC1, WAC, XCL2, YBX3, ZDHHC24, ZFAND5, ZNF683, ZNF688, ZNF706, ZNF90

Column: 41598_2025_27296_MOESM1_ESM.xlsx-Supplmentary_Table_3-Unnamed_10
Genes (246): ACAA2, ACTG1, AHCY, AMD1, ANKZF1, APOBEC3C, APOBEC3H, ARF5, ARHGEF1, ARMCX3, ARMCX6, ATF3, ATP1B3, ATP6V1G1, BAD, BAK1, BAX, BEST1, BNIP3L, BTF3, C11orf58, C16orf54, C18orf32, C1orf122, C1orf174, CAPG, CARHSP1, CCDC107, CCDC167, CCDC69, CD164, CD3D, CD63, CD74, CDC40, CDC42, CDK2AP2, CEBPZOS, CHCHD2, CHCHD5, CHIC2, CHMP5, CKS2, CLTA, CMIP, CNIH1, CNPY2, COA6, COX6B1, CREM, CSRNP1, CST3, CST7, CTNNB1, CYBA, DDB2, DEF6, DHX36, DNAJA1, DNAJB4, DNAJC8, DPM1, DUSP1, DUSP4, EED, EEF1E1, EEF2, EGR1, EIF4EBP1, ENTPD1, EVL, FAAH2, FAM177A1, FAM89B, FDX1, FOS, FYN, GLRX, GPAT4, GPR183, GSTK1, GYG1, HACD3, HECA, HIGD1A, HIGD2A, HINT2, HMGB2, HMGN2, HMGN3, HOPX, HPRT1, HSBP1, HSD17B11, HSPA1B, ID2, IDI1, IER2, IFITM2, IFRD1, IGFLR1, IKBKG, ISG20, JUN, JUNB, KDM2B, KLRK1, KRAS, LAGE3, LAP3, LDHB, LPIN2, LRRC47, LSM10, LTAP1, LUC7L2, LYSMD2, MAGOH, MAPKAPK2, MAT2A, MDFIC, MGAT1, MGST3, MOB3A, MRPL42, MRPL47, MRPS12, MRPS21, MYDGF, MYL12A, NAA50, NAMPT, NARF, NCBP3, NCOA1, NDUFA3, NDUFA6, NDUFA9, NDUFAB1, NDUFV2, NIPBL, NR4A1, NR4A2, NTMT1, ODF2L, PABPN1, PDCD10, PDHB, PET100, PFDN2, PFDN6, PFKFB3, PIP4K2A, PLPP5, PMEPA1, PMF1, PNKD, PPA1, PPP1R7, PRPF38A, PSMA3, PSMA4, PSMB2, PSMC1, PSMC6, PSMD8, RACK1, RAP1B, RBM8A, REXO2, RHOB, RNF19A, RPA3, RPL10, RPL12, RPL13, RPL14, RPL18, RPL18A, RPL22, RPL22L1, RPL29, RPL3, RPL8, RPN1, RPS16, RPS2, RPS24, RPS4X, RTN3, RWDD1, S100A4, S100A6, SAT1, SEC61B, SERP1, SERPINB1, SERTAD1, SH3BP1, SIRAL2, SLAMF7, SLFN5, SMIM19, SNRNP40, SPP1, SRP9, SRSF5, SSR2, STARD3NL, STAT5B, STK24, STX5, SUB1, SUPT4H1, SURF4, SUSD3, SUSD6, SYTL1, SYTL3, TBPL1, TECR, TESC, THAP7, TIMM17A, TMBIM4, TMEM126B, TMEM14A, TMSB10, TMX1, TOMM22, TOMM5, TRAPPC5, TXN, TXNDC17, UBE2Q1, UBE2S, UCP2, UFC1, VAMP7, VAMP8, YBX1, ZCCHC17, ZCRB1, ZFAND5, ZFAND6, ZFP36

Column: 41598_2025_27296_MOESM1_ESM.xlsx-Supplmentary_Table_3-Unnamed_11
Genes (219): A1BG, ABI3, ACTG1, ACTN4, AHNAK, ALDOA, APLP2, APOC1, APRT, ARF5, ARHGEF1, ARL6IP1, ATF7IP2, ATP6V0D1, ATP6V0E2, BAZ1B, BRK1, C15orf61, C16orf54, C1QA, C1QC, CAP1, CAPG, CARD19, CASP4, CCDC124, CCDC66, CD74, CD81, CDC42, CFL1, CHORDC1, CIRBP, CLIC1, CLTA, CNIH4, COMMD6, COX7A2, COXFA4L3, CRELD2, CST3, CYBA, CYFIP2, CYSTM1, DCTN6, DCXR, DDIT4, DDT, DIAPH1, DPM1, DUSP10, DUSP4, EBP, EEF1D, EFHD2, EIF3E, EIF3H, EIF4E2, ESD, EVL, FAM177A1, FAU, FKBP11, FKBP4, FLT3LG, FOSB, FTL, FXYD5, GABARAP, GGA2, GNG10, GPAT4, GRAP2, GSTK1, GSTP1, GUK1, HMGB1, HMGN2, HMGN3, HMOX2, HNRNPC, HSD17B11, HSP90AB1, HTATIP2, IFI27, IFI30, IL2RG, IMPDH2, IRF9, ITGAL, KAT2B, KLF2, KLF6, KMT2A, KRAS, LAP3, LASP1, LDHA, LGALS3, LPIN2, LSM10, LTB, LUC7L, LY6E, MATK, MGST3, MOSPD3, MRPL52, MXD1, MYL12A, MYLIP, MZT2A, NACA, NAPA, NAPRT, NCDN, NCF4, NCOA1, NCR3, NDUFB2, NFKBIZ, NGRN, NINJ2, NOP10, NR4A1, OASL, ORMDL2, P2RY8, PABPC1, PAPOLA, PDCD10, PDCD5, PDE3B, PDE4A, PDLIM2, PFDN2, PHYKPL, PIGBOS1, PILRA, PKM, POLD4, PPA1, PPIB, PRDX6, PREX1, PRR13, PSMC6, PSMD7, PSMD8, PSME1, PTBP3, PTMA, PTPN7, PYHIN1, RALA, RBM23, RBM4, RHOC, RNF149, RNF181, RNF7, RNH1, RPL10A, RPS25, RPS26, RPS4X, RPS4Y1, RSRC2, S100A11, S100A6, SAP18, SCML4, SEC11C, SERP1, SERPINB1, SF3B6, SH3BGRL3, SIRAL2, SIRPG, SLC1A4, SLC25A11, SLC7A5, SLFN12L, SNRNP40, SNRPE, SNRPN, SNX9, SPAG7, SPCS2, SPN, SUCLG2, SUMO1, TAF10, TCIRG1, TESC, TIMM17A, TMBIM4, TMED2, TMEM107, TMEM70, TMSB10, TNF, TNFRSF1B, TNFSF9, TRAF3IP3, TRAF4, TRAPPC2L, TXN, U2AF1, UQCRHL, UTY, VAMP8, VDAC1, VDAC2, XCL2, YWHAZ, ZAP70, ZBTB7A, ZPR1

Column: 41598_2025_27296_MOESM1_ESM.xlsx-Supplmentary_Table_5-Unnamed_1
Genes (170): ACSL4, ADAM28, ADAM8, AFF1, ALPK3, ANKS4B, ANXA6, AQP3, AQP4, ATF1, ATP2B4, ATP6V0C, BDH2, BNIP5, CCL13, CCNJL, CDH26, CDX1, CEACAM6, CFAP221, CFL2, CHRAC1, CHSY1, CLDN3, CPNE8, CTSB, CTSK, CTU1, CXCL17, CYP2C18, CYRIA, DCBLD2, DIRAS1, DOCK3, DPY19L1, DRC11, DVL3, EFS, EMX2, ENO1, EPHA2, ERO1A, ERRFI1, F2RL2, FOXE1, FUT4, FYN, FZD5, GALNT12, GAS2L1, GGCX, GJD3, GMDS, GPR35, GREM1, GSDME, GTF3C3, GULP1, HMG20B, HMGB3, HNF1A, HNF4G, HOXA13, HOXC8, HOXC9, HYCC1, IER5L, IGF2BP1, IGIP, IL22RA1, IPPK, IRAK3, IRX5, ISCU, ITGB3, KCNJ15, KIAA1549L, KLF3, KLHL14, LILRB3, LMO7, LPCAT1, LURAP1, MAFK, MAPKAPK3, MCU, MEIS1, MUC4, NBPF10, NIN, NYNRIN, OGFRL1, OSBPL3, PABPC3, PADI2, PAPLN, PIK3R1, PITPNM1, PNRC1, POF1B, POSTN, PPP4R1, PRIMA1, PROX1, PRR7, PRSS3, PSME4, PTCHD4, PTGS1, PTPA, RAB11FIP5, RAB3IP, RBM14, RBMXL1, REP15, RHEX, RHOF, RHOU, ROS1, RTN4RL1, SEL1L3, SFTA2, SFTPA2, SFTPB, SGPP2, SH3TC2, SHOX2, SLC16A3, SLC35D4, SLC5A6, SNRPN, SNTB1, SOX17, SOX2, SPRR3, SRL, STAMBPL1, STARD3NL, STK17A, STK33, TBX4, TBX5, TCAF2, TFAP2A, TFPI, TG, TMEM125, TMEM268, TMPRSS4, TMUB1, TNFSF10, TOR4A, TP53I3, TRABD2A, TRPS1, TSHR, TSHZ2, TSPAN3, TXNRD1, UAP1, UBAP1, VANGL1, VSTM2L, WT1, XAGE1B, ZDHHC7, ZNF280B, ZNF628, ZNF771, ZNF90

Column: 41598_2025_27296_MOESM1_ESM.xlsx-Supplmentary_Table_5-Unnamed_2
Genes (97): A2M, ACP3, ACTB, ACTG1, AHNAK, ALB, ALDOA, ALDOB, APLP2, APOE, APP, AQP1, ATP1A1, B2M, C4A, CALR, CANX, CD74, CLU, COL1A1, COL1A2, COL3A1, CTSB, CTSD, DCN, EEF1A1, EEF1G, EEF2, EGR1, EIF4G2, ENO1, FLNA, FN1, FOS, FTH1, FTL, GAPDH, GLUL, GNAS, GPX3, GSN, HLA-A, HLA-B, HLA-C, HP, HSP90AA1, HSP90AB1, HSP90B1, HSPA5, HSPA8, IGFBP5, ITM2B, JCHAIN, KLK3, KRT13, KRT5, KRT6A, KRT8, LDHA, LTF, MGP, MYH11, MYH9, NDRG1, P4HB, PABPC1, PIGR, PKM, PSAP, RACK1, RPL19, RPL3, RPL4, RPL8, RPLP0, RPLP1, RPS11, RPS18, RPS3, RPS4X, RPS6, SERPINA1, SFTPA1, SFTPA2, SFTPB, SFTPC, SPARC, TAGLN, TG, TIMP3, TMBIM6, TPT1, TXNIP, UBC, UMOD, VIM, YWHAZ

Column: 41598_2025_27296_MOESM1_ESM.xlsx-Supplmentary_Table_5-Unnamed_3
Genes (495): A4GALT, ABCC1, ABCC3, ABCC5, ABCC6, ABCF3, ACAD8, ACAP2, ACKR3, ACOX2, ACSL5, ACTL6A, ADA, ADAM23, ADGRD1, ADGRF5, ADISSP, AGT, AHCYL2, AK1, ALDH3B1, ALG3, ALOX12, ALPK3, ANXA8, ANXA8L1, AP2M1, ARHGAP12, ARHGAP23, ARHGEF38, ARHGEF4, ARL4D, ARMC8, ARMC9, ARRB1, ARSD, ARSL, ARTN, ASAH1, ATG4D, ATOH8, ATP11A, ATP11B, ATP1B3, ATP2C1, ATP8A1, B3GNT5, B3GNT7, BCL11A, BCL2L15, BICD2, BKGD, BLCAP, BMP7, BTBD9, C10orf95, C16orf89, C1orf116, C1orf210, C1orf74, C21orf91, C9orf152, CACFD1, CACNA1D, CACNA2D3, CADPS2, CAPN8, CAPN9, CARM1, CCDC125, CCNJL, CCPG1, CD2AP, CD302, CD55, CD63, CD9, CDCA4, CDIN1, CDKL2, CEACAM6, CELSR2, CENPP, CENPW, CEP19, CGN, CHAF1A, CHST7, CISH, CLDN1, CLDN2, CLDN23, CLDND1, CMSS1, CNBP, COL4A5, COL4A6, COL7A1, COMMD2, COQ3, CORO6, COXFA4L2, CRACR2B, CRKL, CRYAB, CSE1L, CSRP2, CSTA, CYB5R2, CYP2B6, CYP2S1, DCUN1D1, DDAH1, DDX49, DENND2C, DGKA, DHX35, DHX36, DIP2B, DIPK2A, DLG1, DLK2, DLX5, DPP4, DRAM1, DRC8, DSC2, DSC3, DST, DVL3, E2F7, ECE2, EFNB1, EIF2B5, EIF4A2, EIF5A2, ELFN2, EMB, ENPP4, EPB41L5, EPHA10, EPOR, ERBB3, ERGIC1, EXOC6B, FABP5, FAM107B, FAM13A, FAM162A, FAM43A, FANCE, FANCI, FAT2, FAXDC2, FBL, FBXO27, FBXO45, FCHO2, FEM1B, FEZ1, FGFR2, FHOD1, FJX1, FMO5, FNIP2, FOLR1, FOXE1, FRMD6, FRRS1, FSCN1, FXR1, FYTTD1, FZD6, FZD7, GALM, GALNT10, GBP6, GFM1, GHR, GJA1, GJB2, GJB5, GJB6, GLTP, GMPS, GNA14, GOLM1, GPC1, GPD1L, GPNMB, GPR39, GRHL3, GYS1, HABP2, HDHD5, HES2, HEY1, HID1, HMCES, HMGCS1, HNF1B, HOPX, HR, HRAS, HS6ST1, HSD17B11, HSPB1, ICA1, IL1RN, IL6ST, INKA1, IPPK, IRF6, ITGA6, JADE1, JAG1, JARID2, JUP, KCMF1, KCNK5, KCNQ3, KCTD1, KCTD15, KDR, KIF13B, KLHL13, KMT5A, KPNA1, KPNA4, KREMEN2, KRI1, KRT13, KRT14, KRT15, KRT16, KRT17, KRT5, KRT6A, KRT6B, LIMCH1, LIMK2, LMNB2, LMO3, LMO7, LONRF3, LPCAT1, LPIN2, LRRN4, LSG1, LTB4R, LYPD3, LYSMD3, MACC1, MAP3K4, MAP6D1, MAPK6, MAPKBP1, MARK1, MBIP, MCC, MCM2, MCM5, METTL8, MFN1, MGME1, MGRN1, MICALL1, MLPH, MMP15, MMP24, MMS22L, MRPL47, MRPS22, MUC1, MUC21, MUC3A, MVP, MYNN, MYO5C, NAA50, NAPSA, NCAPD2, NCBP2, NCK1, NCMAP, NDRG4, NECTIN1, NEK6, NELL2, NFE2L2, NGFR, NHERF1, NHERF2, NKX2-1, NMNAT3, NOS2, NOSTRIN, NRARP, NRP1, NTRK2, OCLN, OPA1, OTULINL, P2RY1, PAK2, PARD6G, PARL, PAX6, PCYT1A, PDCD10, PEDS1, PERP, PES1, PGAP1, PGC, PGM2, PHLDB2, PIGR, PIGX, PIK3CA, PITPNB, PITX1, PKP1, PLA2R1, PLCH1, PLCH2, PLD1, PLEKHA6, PNCK, PNMA2, PON2, PPIF, PRDM11, PREP, PRICKLE3, PRKX, PRNP, PRR15L, PSMD2, PTDSS1, PTGFRN, PTHLH, PTP4A2, PTPRZ1, PXYLP1, QSOX1, RAB17, RAB27A, RANGAP1, RAPGEF2, RAPGEFL1, RARG, RASEF, RBM47, RBP1, RBPMS, REEP4, REPS1, RFC4, RGL3, RGMA, RHOBTB2, RHOU, RNASE1, RNF126, RNF168, RNF217, RNF7, RORC, RPA1, RPS6KA2, RSRC1, S100A2, S1PR5, SACK1B, SACK1D, SELENBP1, SEMA3F, SENP2, SENP5, SESN3, SFN, SFTA2, SGK1, SGMS2, SH3BP1, SH3GL1, SHE, SHROOM3, SIAH2, SKP2, SLAIN1, SLC16A1, SLC16A4, SLC22A31, SLC26A9, SLC2A1, SLC2A9, SLC34A2, SLC41A2, SLC44A4, SLC49A3, SLC4A4, SLC60A1, SLC6A8, SMC6, SMIM14, SMO, SMPDL3B, SNAI2, SNCA, SNTB1, SOAT1, SORBS2, SOWAHC, SOX15, SOX2, SPAST, SPINK1, ST3GAL5, ST6GALNAC2, STARD5, STEAP4, STK32A, STON2, STS, SUCLG2, SULT1C2, SYNE1, SYNGR1, TAPT1, TBCCD1, TBPL1, TCAIM, TESC, TESK2, TFRC, TGM1, THOC3, TICRR, TIMMDC1, TINCR, TJP3, TMC5, TMED5, TMEM117, TMEM125, TMEM150A, TMEM163, TMEM201, TMEM237, TMEM40, TMEM53, TMEM62, TMEM63A, TMEM79, TMEM92, TMF1, TMTC3, TNFRSF10C, TNFSF15, TOPBP1, TP63, TP73, TPCN1, TPRG1, TRA2B, TRIM29, TTC39A, TTL, TTLL12, TUBA1C, UBAC1, UBXN7, ULBP2, UMPS, USP31, VANGL2, VSIG1, VSNL1, VSTM2L, VTA1, WASF1, WDR53, WNT2B, XXYLT1, YBX3, YEATS2, ZDHHC9, ZFP64, ZNF19, ZNF385A, ZNF639, ZNF69, ZWILCH

Column: 41598_2025_27296_MOESM1_ESM.xlsx-Supplmentary_Table_5-Unnamed_4
Genes (139): ABCA8, ACADL, ACVRL1, ADAMTS8, ADGRE3, ADH1A, ADH1B, ADRB1, ADRB2, AGBL1, AGER, ANGPT4, ANGPTL7, ANOS1, AQP4, ARHGAP6, ARHGEF26, ASPA, BTNL9, C10orf67, C14orf132, CA4, CALCRL, CAV1, CAVIN2, CCDC141, CCDC85A, CD300LG, CD5L, CDO1, CELA2B, CFP, CHRM1, CLDN18, CLEC3B, CLIC5, CNTN6, DES, DKK2, DPEP2, DPP6, ECSCR, EDNRB, EMCN, EMP2, ENTREP1, FABP4, FAM107A, FAM110D, FHL1, FHL5, FMO2, FOXF1, FXYD1, GCOM1, GIMAP8, GPD1, GPIHBP1, GPM6A, GRIA1, GRK5, GYPE, HBEGF, HBM, HIGD1B, HSPA12B, INMT, ITLN2, JAM2, JPH4, KANK3, KCNA4, KCNT2, LAMP3, LDB2, LGI3, LIMS2, LIPN, LRRC36, LRRN3, MAMDC2, MCEMP1, MGAT3, MYOC, NCKAP5, NECAB1, OTC, OVCH1, PALM2AKAP2, PCARE, PECAM1, PLAC9, PRKG2, PRX, PTPN21, PTPRB, PTPRQ, RAI2, RAMP2, RAMP3, RGCC, RGS9, ROBO4, RS1, RSPO1, RTKN2, RXFP1, S1PR1, SEMA3G, SEMA5A, SERTM1, SFTPC, SGCG, SH2D3C, SH2D4B, SH3GL3, SLC19A3, SLC39A8, SLC6A4, SOX7, SPOCK2, SSMEM1, SSTR4, ST8SIA6, STX11, SYT15, TAL1, TCF21, TEK, TENT5B, TMEM100, TNNC1, UPK3B, USHBP1, VEGFD, VEPH1, VIPR1, WNT3A, WWC2

Column: 41598_2025_27296_MOESM1_ESM.xlsx-Supplmentary_Table_5-Unnamed_5
Genes (42): ACAP2, ATP11B, ATP1B3, BCL11B, BICD2, BNC1, CERS3, CLCA2, CSTA, DAPL1, DENND2C, DSC3, DSG3, EDDM13, FAT2, GBP6, GJB5, GLTP, IGSF11, ITGA6, KRT14, KRT16, KRT5, KRT6A, MAPKBP1, NECTIN1, P2RY1, PARD6G, PERP, PKP1, S1PR5, SACK1B, SACK1C, SERPINB13, SERPINB5, TMEM40, TMEM63A, TP53AIP1, TP63, TPRG1, TRIM29, TSC2

Column: 41598_2025_27296_MOESM1_ESM.xlsx-Supplmentary_Table_5-Unnamed_6
Genes (1142): ABI1, ABL1, ABL2, ABRAXAS1, ACKR3, ACSL3, ACSL6, ACTB, ACTG1, ACVR1, ACVR1B, ACVR2A, ADGRA2, ADHFE1, AFDN, AFF1, AFF3, AFF4, AGO1, AGO2, AJUBA, AKT1, AKT2, AKT3, ALB, ALDH1L2, ALDH2, ALK, ALOX12B, AMER1, ANKRD11, ANKRD26, APC, APH1A, APLNR, APOBEC3B, AR, ARAF, ARFRP1, ARHGAP26, ARHGAP35, ARHGEF12, ARHGEF28, ARID1A, ARID1B, ARID2, ARID3A, ARID3B, ARID3C, ARID4A, ARID4B, ARID5A, ARID5B, ARNT, ASMTL, ASPSCR1, ASXL1, ASXL2, ATF1, ATG5, ATIC, ATM, ATP1A1, ATP2B3, ATP6AP1, ATP6V1B2, ATR, ATRIP, ATRX, ATXN2, ATXN7, AURKA, AURKB, AXIN1, AXIN2, AXL, B2M, BAALC, BABAM1, BACH2, BAP1, BARD1, BAX, BBC3, BCL10, BCL11A, BCL11B, BCL2, BCL2L1, BCL2L11, BCL2L2, BCL3, BCL6, BCL7A, BCL9, BCL9L, BCOR, BCORL1, BCR, BIRC3, BLM, BMPR1A, BRAF, BRCA1, BRCA2, BRD3, BRD4, BRIP1, BRSK1, BTG1, BTG2, BTK, BTLA, BUB1B, CACNA1D, CAD, CALR, CAMTA1, CANT1, CARD11, CARM1, CARS1, CASP8, CBFA2T3, CBFB, CBL, CBLB, CBLC, CCDC6, CCN6, CCNB1IP1, CCNB3, CCND1, CCND2, CCND3, CCNE1, CCNQ, CCT6B, CD19, CD22, CD274, CD276, CD28, CD36, CD58, CD70, CD74, CD79A, CD79B, CDC42, CDC50A, CDC73, CDH1, CDH11, CDH2, CDH4, CDK12, CDK4, CDK6, CDK8, CDKN1A, CDKN1B, CDKN2A, CDKN2B, CDKN2C, CDX2, CEBPA, CENPA, CEP43, CHCHD7, CHD2, CHD4, CHEK1, CHEK2, CHIC2, CHN1, CHTF8, CIC, CIITA, CILK1, CKS1B, CLIP1, CLP1, CLTC, CLTCL1, CMTR2, CNBP, CNOT3, CNTRL, COL1A1, COL2A1, COP1, CPS1, CRBN, CREB1, CREB3L1, CREB3L2, CREBBP, CRKL, CRLF2, CRTC1, CRTC3, CSDE1, CSF1, CSF1R, CSF3R, CTCF, CTLA4, CTNNA1, CTNNB1, CTR9, CUL3, CUL4A, CUX1, CXCR4, CYLD, CYP17A1, CYP19A1, CYSLTR2, DAXX, DAZAP1, DCTN1, DCUN1D1, DDB2, DDIT3, DDR1, DDR2, DDX10, DDX3X, DDX4, DDX41, DDX5, DDX6, DEK, DICER1, DIS3, DKK1, DKK2, DKK3, DKK4, DNAJB1, DNM2, DNMT1, DNMT3A, DNMT3B, DOT1L, DPYD, DROSHA, DTX1, DUSP2, DUSP22, DUSP4, DUSP9, E2F3, EBF1, ECSIT, ECT2L, EED, EGFL7, EGFR, EGR1, EIF1AX, EIF2B1, EIF3E, EIF4A2, EIF4E, ELF3, ELF4, ELK4, ELL, ELN, ELOC, ELP2, EML4, EMSY, EP300, EP400, EPAS1, EPCAM, EPHA3, EPHA5, EPHA7, EPHB1, EPHB4, EPOR, EPS15, ERBB2, ERBB3, ERBB4, ERC1, ERCC1, ERCC2, ERCC3, ERCC4, ERCC5, ERF, ERG, ERRFI1, ESCO2, ESR1, ETAA1, ETNK1, ETS1, ETV1, ETV4, ETV5, ETV6, EWSR1, EXOSC6, EXT1, EXT2, EZH1, EZH2, EZHIP, EZR, FAF1, FANCA, FANCC, FANCD2, FANCE, FANCF, FANCG, FANCL, FANCM, FAS, FAT1, FAT4, FBXO11, FBXO31, FBXW2, FBXW7, FCGR2B, FCRL4, FES, FEV, FGF1, FGF10, FGF12, FGF14, FGF19, FGF2, FGF23, FGF3, FGF4, FGF5, FGF6, FGF7, FGFR1, FGFR2, FGFR3, FGFR4, FH, FHIT, FIP1L1, FLCN, FLI1, FLT1, FLT3, FLT4, FLYWCH1, FNBP1, FOLH1, FOLR1, FOXA1, FOXF1, FOXL2, FOXN4, FOXO1, FOXO3, FOXO4, FOXP1, FRS2, FSTL1, FSTL3, FUBP1, FURIN, FUS, FYN, FZR1, GAB1, GAB2, GABRA6, GADD45B, GAS7, GATA1, GATA2, GATA3, GATA4, GATA6, GID4, GLI1, GMPS, GNA11, GNA12, GNA13, GNAQ, GNAS, GNB1, GOLGA5, GOPC, GPC3, GPHN, GPS2, GRB7, GREM1, GRIN2A, GRM3, GSK3B, GTF2I, GTSE1, H1-2, H1-3, H1-4, H1-5, H2AC11, H2AC16, H2AC17, H2AC6, H2BC11, H2BC12, H2BC17, H2BC4, H2BC5, H2BC8, H3-3A, H3-3B, H3-4, H3-5, H3C1, H3C10, H3C11, H3C12, H3C13, H3C14, H3C15, H3C2, H3C3, H3C4, H3C6, H3C7, H3C8, H4C6, H4C9, HDAC1, HDAC2, HDAC4, HDAC7, HERPUD1, HEY1, HFE, HGF, HIF1A, HIP1, HIRA, HLA-A, HLA-B, HLA-C, HLF, HMGA1, HMGA2, HNF1A, HNF1B, HNRNPA2B1, HOOK3, HOXA11, HOXA13, HOXA3, HOXA9, HOXB13, HOXC11, HOXC13, HOXD11, HOXD13, HRAS, HSD17B2, HSD3B1, HSP90AA1, HSP90AB1, HTATIP2, ICOSLG, ID1, ID3, IDH1, IDH2, IFNAR1, IFNGR1, IGF1, IGF1R, IGF2, IGH, IGK, IGL, IKBKB, IKBKE, IKZF1, IKZF2, IKZF3, IL10, IL2, IL21R, IL3, IL6ST, IL7R, ING1, INHA, INHBA, INPP4A, INPP4B, INPP5D, INPPL1, INSR, INTS6, IQGAP1, IRF1, IRF2, IRF4, IRF8, IRS1, IRS2, IRS4, ITK, ITPKB, JAK1, JAK2, JAK3, JARID2, JAZF1, JUN, KAT6A, KAT6B, KAT7, KBTBD4, KCNJ5, KDM2B, KDM4C, KDM5A, KDM5C, KDM5D, KDM6A, KDR, KDSR, KEAP1, KEL, KIF5B, KIT, KLF2, KLF3, KLF4, KLF5, KLF6, KLHL6, KLK2, KMT2A, KMT2B, KMT2C, KMT2D, KMT5A, KNL1, KNSTRN, KRAS, KSR2, KTN1, LARP4B, LASP1, LATS1, LATS2, LCK, LCP1, LEF1, LGR5, LIFR, LMNA, LMO1, LMO2, LPP, LRIG3, LRP1B, LRP5, LRP6, LRRK2, LTB, LTK, LYL1, LYN, LZTR1, MAD2L2, MAF, MAFB, MAGED1, MAL2, MALT1, MAML2, MAP2K1, MAP2K2, MAP2K4, MAP3K1, MAP3K13, MAP3K14, MAP3K21, MAP3K6, MAP3K7, MAP4K4, MAPK1, MAPK3, MAPKAP1, MAX, MBD4, MBD6, MCL1, MDC1, MDM2, MDM4, MECOM, MED12, MEF2B, MEF2C, MEF2D, MEN1, MERTK, MET, MGA, MGAM, MIB1, MIDEAS, MITF, MKI67, MKNK1, MLF1, MLH1, MLH3, MLLT1, MLLT10, MLLT11, MLLT3, MLLT6, MN1, MNX1, MOB3B, MPEG1, MPL, MRE11, MRTFA, MS4A1, MSH2, MSH3, MSH6, MSI1, MSI2, MSN, MST1, MST1R, MTAP, MTCP1, MTHFD2, MTOR, MUC1, MUTYH, MYB, MYBL1, MYC, MYCL, MYCN, MYD88, MYH11, MYH9, MYO18A, MYO5A, MYOD1, NAB2, NACA, NADK, NBN, NCOA1, NCOA2, NCOA3, NCOA4, NCOR1, NCOR2, NCSTN, NDRG1, NEGR1, NF1, NF2, NFATC2, NFE2, NFE2L2, NFIB, NFKB2, NFKBIA, NFKBIE, NHERF1, NIN, NKX2-1, NKX3-1, NOD1, NONO, NOTCH1, NOTCH2, NOTCH3, NOTCH4, NPM1, NQO1, NR4A3, NRAS, NRG1, NSD1, NSD2, NSD3, NT5C2, NTHL1, NTRK1, NTRK2, NTRK3, NUF2, NUMA1, NUP214, NUP93, NUP98, NUTM1, NUTM2A, NUTM2B, NUTM2D, OLIG2, OMD, ONECUT2, P2RY8, PAFAH1B2, PAG1, PAK1, PAK3, PAK5, PALB2, PARP1, PARP2, PARP3, PASK, PATZ1, PAX3, PAX5, PAX7, PAX8, PBRM1, PBX1, PC, PCBP1, PCLO, PCM1, PCSK7, PDCD1, PDCD11, PDCD1LG2, PDE4DIP, PDGFB, PDGFRA, PDGFRB, PDK1, PDPK1, PDS5B, PER1, PGBD5, PGR, PHF1, PHF19, PHF6, PHLPP1, PHLPP2, PHOX2B, PICALM, PIGA, PIK3C2B, PIK3C2G, PIK3C3, PIK3CA, PIK3CB, PIK3CD, PIK3CG, PIK3R1, PIK3R2, PIK3R3, PIM1, PLAG1, PLCG1, PLCG2, PLK2, PMAIP1, PML, PMS1, PMS2, PNRC1, POLD1, POLE, POLG, POLQ, POT1, POU2AF1, POU2F2, POU3F2, POU3F4, POU5F1, PPARG, PPFIBP1, PPM1D, PPP1CB, PPP2R1A, PPP2R2A, PPP4R2, PPP6C, PRCC, PRDM1, PRDM14, PRDM16, PREX2, PRF1, PRKACA, PRKAR1A, PRKCI, PRKD1, PRKDC, PRKN, PRPF8, PRRX1, PRSS1, PRSS8, PSIP1, PSMB2, PTCH1, PTEN, PTK6, PTK7, PTP4A1, PTPN1, PTPN11, PTPN13, PTPN14, PTPN2, PTPN6, PTPRB, PTPRC, PTPRD, PTPRK, PTPRO, PTPRS, PTPRT, PUM1, QKI, RAB35, RABEP1, RAC1, RAC2, RAD17, RAD21, RAD50, RAD51, RAD51B, RAD51C, RAD51D, RAD52, RAD54L, RAF1, RALGDS, RANBP2, RAP1GDS1, RARA, RASA1, RASGEF1A, RB1, RBM10, RBM15, RECQL, RECQL4, REL, RELN, REST, RET, REV3L, RHEB, RHOA, RHOH, RICTOR, RIT1, RMI2, RNASEH2A, RNASEH2B, RNF213, RNF43, ROBO1, ROS1, RPL10, RPL22, RPL5, RPN1, RPS15, RPS6KA4, RPS6KB2, RPTOR, RRAGC, RRAS, RRAS2, RSPO2, RSPO3, RTEL1, RUNX1, RUNX1T1, RUNX2, RXRA, RYBP, S1PR2, SALL4, SAMHD1, SBDS, SCG5, SDC4, SDHA, SDHAF2, SDHB, SDHC, SDHD, SEC31A, SEPTIN5, SEPTIN6, SEPTIN9, SERP2, SERPINB3, SERPINB4, SESN1, SESN2, SESN3, SET, SETBP1, SETD1A, SETD1B, SETD2, SETD3, SETD4, SETD5, SETD6, SETD7, SETDB1, SETDB2, SF3B1, SF3B2, SFPQ, SFRP1, SFRP2, SFRP4, SGK1, SH2B3, SH2D1A, SH3GL1, SHOC2, SHQ1, SIX1, SLC1A2, SLC34A2, SLC45A3, SLFN11, SLIT2, SLIT3, SLX4, SMAD2, SMAD3, SMAD4, SMARCA1, SMARCA2, SMARCA4, SMARCB1, SMARCD1, SMARCE1, SMC1A, SMC3, SMG1, SMO, SMYD3, SNCAIP, SND1, SNX29, SOCS1, SOCS2, SOCS3, SOS1, SOX10, SOX17, SOX2, SOX9, SP140, SPEN, SPOP, SPRED1, SPRTN, SQSTM1, SRC, SRP72, SRSF2, SRSF3, SS18, SS18L1, SSX1, SSX2, SSX4, STAG1, STAG2, STAT1, STAT2, STAT3, STAT4, STAT5A, STAT5B, STAT6, STIL, STK11, STK40, STRN, SUFU, SUZ12, SYK, SZT2, TAF1, TAF15, TAL1, TAL2, TAP1, TAP2, TBL1XR1, TBX3, TCEA1, TCF12, TCF3, TCF7L2, TCL1A, TCL1B, TEC, TEK, TENT5C, TERT, TET1, TET2, TET3, TFE3, TFEB, TFG, TFPT, TFRC, TGFBR1, TGFBR2, TIGAR, TIPARP, TLE1, TLE2, TLE3, TLE4, TLL2, TLX1, TLX3, TMEM127, TMPRSS2, TNFAIP3, TNFRSF11A, TNFRSF14, TNFRSF17, TNFSF13, TONSL, TOP1, TP53, TP53BP1, TP63, TPM3, TPM4, TPR, TRA, TRAF2, TRAF3, TRAF5, TRAF7, TRB, TRD, TRG, TRIB3, TRIM24, TRIM27, TRIM33, TRIP11, TRIP13, TRRAP, TSC1, TSC2, TSHR, TTL, TUSC3, TYK2, TYRO3, U2AF1, U2AF2, UBE2A, UBR5, UCHL1, UPF1, USP6, USP8, VAV1, VAV2, VEGFA, VHL, VTCN1, WAS, WDCP, WDR90, WHR1, WIF1, WRN, WT1, WWP1, WWTR1, XBP1, XIAP, XPA, XPC, XPO1, XRCC1, XRCC2, YAP1, YES1, YPEL5, YWHAE, YY1, YY1AP1, ZBTB16, ZBTB20, ZBTB7A, ZFHX3, ZFP36L1, ZFP36L2, ZMYM2, ZMYM3, ZNF217, ZNF24, ZNF331, ZNF384, ZNF521, ZNF703, ZNF750, ZNRF3, ZRSR2
